Paper: PMC9168845
Gene lists read by software from the paper's tables and supplementary files (Rummagene). Names were converted to human gene symbols, whatever the organism studied; row order is not kept.

Column: pnas.2117112119.sd01.xlsx-Fig1c_Brd4-genes_under_KO_Th17-gene
Genes (169): RORC FURIN IL21 CXCR5 TBX21 BHLHE40 SLC15A3 BEND3 CD82 SLA CYP11A1 NFKB2 ADAM19 TIGIT ALPK2 GSTT2 TNFRSF1B CASZ1 NFATC2 ADORA2A AEBP2 PPP1R3B RNF157 IL10 CAPG LIF STAT5B CISH POU2AF1 YEATS2 CCND3 MYC HIPK2 AURKA DDX1 CD86 CCDC86 BATF3 SLC6A9 IFNGR2 MALT1 EMP1 GATM E2F2 MKI67 RUNX3 CD2 PROS1 CEP55 PPP2R5C NEK6 PPRC1 SEMA4D TREML2 IL4R SACK1D BOLA1 ZBP1 STAT3 HSH2D RCAN3 FUT4 MAF PPA1 IL12RB2 ADAMTS6 WASF2 DDI2 KIF24 CREM TMPO IRF4 TSPAN5 CEP76 ARSB INO80D YIF1B ESPN ARID5B BUB1 GIMAP6 MMP12 PEX11B MDFIC AFF1 NSD3 CTLA4 FBXL5 ELK4 IL6R COL5A3 MYB PPM1H BCL2 PARS2 RBPJ PRNP CRACR2A CEBPB TGM2 PDGFB PTPRJ TMEM64 SLC66A2 PBK LY6S TMEM184B AGPAT4 PML NR1I4 CFLAR CDK6 TIPARP ATP5MK TNS4 NFIL3 ATP10A HMGA1 PIMREG VPS54 AGFG1 ZAP70 KCNK7 TPST1 LRRC32 RAD18 AHR GPRIN3 UBL3 TBL3 SOCS2 HIC1 ARMC9 GPR15 CREB3L2 EIF3D EMB CD83 TRIB1 FAS RBBP8 NUF2 IL21R MAPKAPK3 ETV6 GRWD1 SUSD3 SPRED2 LAG3 LGALS3 IL17F BCL3 PPIB BIRC5 SELPLG SORD TNFRSF13B HAT1 KLHDC4 SYCE2 PLAC8 INSL3 GCNT2 BIRC3 NOP2 AP1M1 TNFRSF4 POLR2I TRMT61A
